Source: Rummagene, which extracts columns of genes from supplementary tables. Genes are given as human symbols even where the study used another organism, and not in the table's order.

Genes (26): CCL2, CCL3, CCL4, CCL5, CCL8, CMPK2, CXCL1, CXCL10, CXCL2, DNMT3A, HPRT1, IFIT1, IFIT3, IFITM1, IFNA1, IL1B, IL6, IRF7, ISG15, MX1, RBPJ, RSAD2, TET2, TFAM, TNF, ZNF143
Column: v1.xml--Gene

Paper: PMC9718507
